Paper: PMC6159966
Source: Rummagene, which extracts columns of genes from supplementary tables. Genes are given as human symbols even where the study used another organism, and not in the table's order.

Column: jci-128-121924-s168.xlsx-Supplementary_Table_3-Supplemental_Table_3_89_genes_significantly_associated_FDR_0_1_with_dMMR_signature_activity_in_all_samples
Caption: Supplemental Tables 1-6
Genes (89): CCR2, ICAM4, ISG20, CD36, CCR5, TNFRSF1B, CLEC6A, SELL, CEBPB, TLR1, OSM, HCK, ITGA2B, ELANE, CD96, CD58, INPP5D, IL21R, REL, MTMR14, IL16, CD28, IL17RA, CFP, CSF1R, CXCL12, ITGB2, CTSS, TLR6, PRF1, HLA-E, MAPK14, XCR1, CD3G, FLT3, NFATC3, NLRP3, BTLA, CTSW, ATG7, NCF4, JAK2, CARD9, IL24, PPARG, PIK3CD, MERTK, MYD88, CD33, VCAM1, KLRG1, CD48, IRAK4, CTSG, PDCD1LG2, CCL24, CD163, ATM, IFNAR2, RUNX1, HDAC3, ICAM2, SPN, BST1, FUT7, LILRB2, CXCR6, CR1, CCND3, CCR1, CD244, CD7, ATG10, LAIR2, CD5, IL7R, SH2B2, TANK, CCR7, MAP2K1, TFRC, MRC1, IL10RA, TNFRSF9, BCL2L1, TLR4, SELPLG, CYBB, PIK3CG

Column: jci-128-121924-s168.xlsx-Supplementary_Table_4-Supplemental_Table_4_55_genes_significantly_associated_FDR_0_1_with_dMMR_signature_activity_in_bone_metastases
Caption: Supplemental Tables 1-6
Genes (55): IGLL1, TLR4, HLA-DOB, CD33, PPARG, CCR2, CCL24, HSD11B1, IL18RAP, TNFSF14, TLR6, IL12RB2, CD48, TLR8, PTPRC, CHIT1, PIK3CD, CD19, SYK, NLRP3, VCAM1, ICAM2, TLR1, GZMA, BTK, CLEC6A, LBP, CD276, KLRG1, IL7R, BTLA, LILRB2, TFRC, TNFSF8, JAK2, MEFV, CD40LG, IL16, JAML, ITGAL, CD58, CD79B, KLRB1, MICB, CD1D, TBX21, PIK3CG, CD244, KLRC1, ITGA2B, GZMK, CD36, TAL1, GZMM, CXCL12

Column: jci-128-121924-s168.xlsx-Supplementary_Table_5-Supplemental_Table_5_36_genes_significantly_associated_FDR_0_1_with_dMMR_signature_activity_in_lymph_node_metastases
Caption: Supplemental Tables 1-6
Genes (36): NFATC3, RELB, ATM, TNFRSF11A, CCL24, CC2D1B, HDAC3, TAP1, IRF7, STAT5B, CCR7, TP53, CD3G, TBK1, MAP3K1, MAVS, DNAJC14, CYLD, MAP3K7, ISG15, CD28, TXK, BCL10, IFIH1, MAPK14, MAP2K4, STAT1, CEBPB, RIGI, OAS3, ATG10, SPN, LAIR2, IL1RAPL2, MAP2K1, CD5

Column: jci-128-121924-s168.xlsx-Supplementary_Table_6-Supplemental_Table_6_All_762_immune_genes_and_their_correlation_with_dMMR_signature_activity_across_different_biopsy_sites
Caption: Supplemental Tables 1-6
Genes (761): LRP1, KIR3DL2, PPARG, PVR, AXL, IL21R, C9, NCAM1, MAPK14, IFNAR1, CXCR2, KIT, TIGIT, C1R, SH2D1B, TLK2, TNFSF13B, BTLA, IL25, IRAK2, IL11, TYK2, PSEN1, ISG20, IL12A, CD19, MME, APP, HLA-C, COLEC12, C1S, MAPK1, IL22RA1, CD83, EOMES, YTHDF2, DUSP4, CCL13, TNFRSF13B, STAT5B, C4B, TNFSF10, TNFRSF10C, MAGEC2, TLR7, BMI1, PSMB9, CD1C, SPA17, IRGM, ITGAL, MAPKAPK2, ICAM4, BLNK, PLAUR, CD8A, CD28, SSX1, SH2B2, CD6, LAIR2, IL12RB1, C6, PSMB10, GZMH, DDX50, IRF4, CD276, CSF1, EGR2, ICOS, SELE, CX3CR1, A2M, SIGLEC1, IL18, MST1R, ITGAX, ICOSLG, NRP1, TPTE, IL27, IFI35, CDKN1A, IL22RA2, CD36, ICAM1, IFNA17, LY9, HLA-DMA, MFGE8, CTSW, CTCFL, SYK, ATM, ZNF143, TCF7, TNFRSF11A, IL36R, CSF2RB, ENG, TNFRSF18, LILRA5, C8G, IFI16, ITGA2, CARD9, CCL4, ZNF205, STAT2, CHIT1, IFIT1, FCER1G, MAPK11, ARG1, CREBBP, NEFL, DOCK9, NOS2, CD48, TNFRSF9, IFIH1, MAGEA4, ABCB1, CXCL5, CD209, LY86, C1QB, TBK1, IL33R, IL3, MAGEA1, SH2D1A, IL1RAPL2, HLA-DPB1, PRKCE, CD27, CD14, RRAD, LAMP3, HLA-E, CXCL2, CD79A, KLRC1, NFATC2, CCR7, TREM2, XCR1, CCL24, BCL6, CD53, TNFRSF8, IL2RA, SPP1, DMBT1, CXCL1, CD58, JAML, CXCL3, CREB5, IL12RB2, TREM1, MUC1, SPINK5, ELANE, HLA-DOB, BID, IKBKB, KLRF1, CCL3, TRAF3, LILRA1, ZAP70, TNFRSF10B, MAGEA12, TLR1, KLRC2, CD59, LTA, IFNL1, IL32, STAT1, IL23R, CEBPB, IL2RG, F2RL1, PRG2, IRF7, KIR3DL1, LYN, BCL10, IFNA2, IFNAR2, IL11RA, CCL15, CCL28, RELB, IFNL2, IL10RA, FCGR1A, TNFSF11, CCL23, CCL20, IRF1, ILF3, CD55, CD44, KIR3DL3, LTF, SBNO2, TTK, NCF4, CDH5, PDGFC, FOS, CCL7, CSF2, TNFRSF12A, TRAF2, TFEB, PIN1, CLEC7A, NUP107, TFE3, TLR4, NFATC3, CCR5, HCK, KLRD1, IL3RA, MIF, FEZ1, IGLL1, COG7, CD37, C7, BCL2L1, TNFRSF17, CD99, RUNX3, IL4, IL17RA, TNFRSF1B, CR2, CFB, PLA2G6, CCR4, ANXA1, IRAK4, AICDA, MASP1, IL13RA2, CCL5, CXCL9, AGK, TPSAB1, CTLA4, LRRN3, ATG7, PLA2G1B, CD160, CTAGE1, MERTK, LAMP1, TMEFF2, GAGE1, GATA3, MCAM, CD207, RAG1, MAPK8, CD22, ZC3H14, GZMM, SPO11, PBK, CMA1, VEGFC, JAK2, CD38, CTAG1B, CXCR6, RIPK2, BST2, IL19, CCL3L1, RUNX1, LIF, CARD11, ITGA6, PTPRC, FUT5, IL5, MAP3K7, MEF2C, CD180, POLR1G, ITGAM, NOL7, CD33, CASP3, ETS1, ITGA5, CXCL16, IFNG, IL6, IL1A, NOD1, DDX43, TNFRSF11B, LAG3, PPIA, TLR3, C8A, TAP1, ITGA2B, CEACAM1, PTGS2, LTB, IRF5, EP300, TGFB2, CD70, MAP2K1, C1QBP, CSF1R, FPR2, DEFB1, VEGFA, HMGB1, CXCL6, NFATC4, CCR1, ITK, JAK1, TRAF6, BCL2, PDGFRB, CNOT4, USP39, CNOT10, SLAMF7, C5, CD8B, HLA-DQA1, SPANXB1, F13A1, G6PD, LCP1, CX3CL1, CHUK, MAGEA3, OSM, GTF3C1, C3, FOXP3, BAX, ALAS1, PASD1, TMUB2, CXCL8, CD5, FLT3, MICB, CDK1, GPATCH3, TNFRSF1A, CMKLR1, ROPN1, CD68, MASP2, CCL14, CYFIP2, CLEC5A, CYBB, PRM1, ENTPD1, TNFSF13, CD244, IFITM1, ADORA2A, MAP3K5, IL24, KIR2DL1, ULBP2, FUT7, STAT4, KLRG1, TNFSF18, C4BPA, CCL8, CFI, CEACAM6, PDCD1, THBD, HLA-DMB, PPBP, IL18RAP, DPP4, CCL27, CCL26, IL7, HLA-G, MAF, EPCAM, TNFSF15, GUSB, GNLY, HRAS, IGF2R, PRF1, TNFRSF13C, IFNA1, MAGEB2, MAGEC1, IL15, UBC, CD1E, CXCR5, HLA-DPA1, KLRB1, TNFSF14, LY96, IL7R, CASP8, MARCO, CC2D1B, IRF8, CXCL13, PNMA1, SELL, ZNF346, SF3A3, CCR2, ICAM3, CXCL12, APOE, XCL2, TAL1, MAP2K4, CR1, GZMB, IL4R, CD63, CD84, IRF2, CXCR3, EBI3, VCAM1, AIRE, CLEC4C, HLA-DQB1, TNF, SMAD3, ECSIT, CCND3, HAMP, IL23A, CASP1, CCL18, TNFRSF4, CXCL10, TLR2, IFNA7, CSF3, SELPLG, FCER1A, PAX5, PTGDR2, SLAMF1, LILRB3, NLRP3, TUBB, CCL2, REL, KLRK1, IL2, CCL21, FYN, HLA-A, HAVCR2, MRC1, CTSG, IFNGR1, TNFSF4, GZMA, CCL19, SERPINB2, MPPED1, MR1, IL34, ITGB2, PMCH, CCL17, CKLF, TLR5, IRAK1, CD81, NFKB1, CAMP, ATF2, MS4A2, MTMR14, BLK, ITGA4, SAP130, STAT3, IL13RA1, SYT17, CFP, CXCL14, TNFSF12, SLAMF6, SAA1, MICA, SDHA, CD274, CLEC6A, THY1, PIK3CD, CD40, FN1, MRPS5, SLC11A1, ICAM2, AKT3, FADD, CCL22, CD47, SMPD3, ATG5, IL5RA, IL1B, CD247, CD34, TAP2, C2, PRAME, IL17RB, RORC, OAS3, ALCAM, ARG2, MSR1, C8B, CD3E, MAPK3, DNAJC14, FLT3LG, PRPF38A, PSEN2, ATG12, ITGB3, HLA-B, IL18R1, FCF1, CREB1, TICAM1, ABCF1, SIGIRR, TFRC, CFD, IL1RN, MEFV, CD164, ELK1, MAVS, CD1D, NFATC1, ERCC3, CD2, NFKB2, PSMB8, ITGAE, BTK, TP53, IL10, PYCARD, ATG10, MS4A1, CXCR1, LCK, CD163, CD1A, KIR2DL3, IL21, TOLLIP, CCL16, MYD88, INPP5D, IL15RA, RORA, MNX1, IL17B, HDAC3, DHX16, DUSP6, GPI, NT5E, THBS1, MX1, PSMD7, CYLD, IL2RB, IL9, BIRC5, SYCP1, HLA-DRA, IL1R2, PSMB7, POLR2A, MAP3K1, CLU, CEACAM8, EDC3, IL6ST, LTK, EGR1, IFNB1, TNFRSF14, MAP4K2, IKBKE, CCR6, SOCS1, IL17F, ATF1, LBP, CCL25, CD80, CDH1, TXK, ANP32B, LILRA4, POU2AF1, ITGB1, LILRB2, EWSR1, HPRT1, CCRL2, REPS1, PIK3CG, ST6GAL1, FOXJ1, BATF, IFI27, CD46, LGALS3, PLAU, ZKSCAN5, TLR8, TANK, TAPBP, CD3G, NCR1, NFKBIA, ITCH, JAK3, S100A7, COL3A1, C1QA, EIF2B4, LAMP2, F12, CCL1, IL6R, IL1RAP, IRF3, CXCL11, CCR9, IL26, CXCR4, CLEC4A, TRIM39, S100B, SPACA3, STAT6, TLR6, CD40LG, TICAM2, TLR9, NLRC5, POU2F2, RELA, IL1R1, CTSS, IKBKG, CASP10, CD86, RPS6, S100A8, IGF1R, CD96, TBP, AMBP, CD4, SSX4, NOTCH1, PDCD1LG2, IL13, GZMK, PRKCD, JAM3, ABL1, IL22, IL17A, TLR10, FCGR3A, LCN2, ISG15, CTSL, CTSH, SEMG1, CRP, SMAD2, CT45A1, AMMECR1L, IFIT2, NUBP1, IFITM2, CD1B, ITGA1, USP9Y, IDO1, MAP2K2, IL16, ADA, CD9, CD79B, CCR3, TIRAP, CD7, C3AR1, FCER2, ITGB4, CCL11, LTBR, BST1, CD3D, TGFB1, TBX21, LILRB1, CSF3R, S100A12, MBL2, SERPING1, RIGI, FCGR2B, ATG16L1, SPN, CD74, TXNIP, IL12B, CD200, HSD11B1, TNFAIP3, NOD2, FAS, FCGR2A, TNFSF8, IFNA8, TAB1
